Paper: PMC10288633
Source: Rummagene, which extracts columns of genes from supplementary tables. Genes are given as human symbols even where the study used another organism, and not in the table's order.

Column: pnas.2302254120.sapp.pdf-18-Antibody_Name
Caption: Appendix 01 (PDF)  Click here for additional data file
Genes (7): BCL11A, HDAC1, MBD2, MTA2, NFYA, PRMT5, WDR77
